Paper: PMC12434996
Gene lists read by software from the paper's tables and supplementary files (Rummagene). Names were converted to human gene symbols, whatever the organism studied; row order is not kept.

Column: mmc1.docx-1-Genes
Genes (12): APOE, BAX, BCL2, HIF1A, IL17A, IL6, MMP14, MMP2, MMP9, MT-CO2, SLC16A8, VEGFA
